Paper: PMC3525964
Source: Rummagene, which extracts columns of genes from supplementary tables. Genes are given as human symbols even where the study used another organism, and not in the table's order.

Column: 1479-7364-5-5-420.nxml--Gene
Caption: SNPs, spanning four physically separate genomic loci, were genotyped in all five cohorts (Table **2**)  Single nucleotide polymorphisms employed in first stageCFH (exon 9)CFH (exon 10)CFH (intron 14)CFH (intron 15)CFHR4CFHR5F13BC2CFBLOC387155/ARMS2C3
Genes (7): C2, C3, CFB, CFH, CFHR4, CFHR5, F13B
